Source: Rummagene, which extracts columns of genes from supplementary tables. Genes are given as human symbols even where the study used another organism, and not in the table's order.

Genes (13): DKK1, EGR1, FOSL2, GDF5, HDAC4, IL10, JUN, JUND, KLF4, MYC, RUNX2, SOX9, TGFB1
Column: v1.xml-Table_2-Gene_Protein_Alias

Paper: PMC13709958
